Paper: PMC6349357
Gene lists read by software from the paper's tables and supplementary files (Rummagene). Names were converted to human gene symbols, whatever the organism studied; row order is not kept.

Column: pone.0210337.s016.xlsx-platelet_adhesome_generation-Adhesome_Proteins
Caption: section. The result was a smaller network of putative platelet adhesome proteins (Fig 1; **S1 Data**)  Excel-formatted workbook of adhesome of datasets used in generating figures.(XLSX)  Click here for additional data file
Genes (154): ABL1, ACTB, ACTN1, ADAM12, AJUBA, AKT1, ARF1, ARHGAP24, ARHGAP26, ARHGAP32, ARHGAP35, ARHGAP5, ARPC2, ASAP2, ASAP3, BCAR1, BCAR3, CALR, CAV1, CBL, CD47, CEACAM1, CFL1, CORO1B, CRK, CRKL, CSK, CSRP1, CTTN, DEF6, DNM2, DOCK1, ELMO1, ENAH, ENG, EZR, FBLIM1, FERMT1, FERMT2, FERMT3, FHL2, FLNA, FYN, GAB1, GIT1, GIT2, GRB2, GRB7, HAX1, HRAS, HSPA2, HSPB1, ILK, ILKAP, INPP5D, INPPL1, INSR, ITGB1BP1, ITGB3BP, KCNH2, KEAP1, KTN1, LASP1, LAYN, LDB3, LIMK1, LIMS1, LIMS2, LPP, LPXN, LRP1, LYN, MAPK8, MAPK8IP3, MARCKS, MSN, MYOM1, NCK2, NEDD9, NEXN, NF2, NUDT16L1, OSTF1, PABPC1, PAK1, PALLD, PARVA, PARVB, PDPK1, PFN1, PIK3CA, PIP5K1C, PKD1, PLAUR, PLCG1, PLD1, PLEC, PPFIA1, PPP2CA, PRKACA, PRKCA, PTEN, PTK2, PTK2B, PTPN1, PTPN11, PTPN12, PTPN2, PTPN6, PTPRA, PTPRF, PTPRH, PTPRO, PVR, PXN, RAC1, RACK1, RAPGEF1, RASA1, RAVER1, RDX, RHOA, RHOU, RNF5, ROCK1, SH3KBP1, SHC1, SLC3A2, SLC9A1, SORBS1, SORBS2, SORBS3, SOS1, SRC, STAT3, SVIL, SYK, SYNM, TES, TESK1, TGFB1I1, THY1, TIAM1, TLN1, TNS1, TRIO, TRIP6, TRPM7, TSPAN1, TUBA1B, VASP, VCL, VIM, ZYX

Column: pone.0210337.s016.xlsx-platelet_adhesome_generation-Unnamed_2
Genes (186): ABI1, ABI2, ABL1, ACTB, ACTN1, ADAM12, AJUBA, AKT1, ARF1, ARHGAP24, ARHGAP26, ARHGAP32, ARHGAP35, ARHGAP5, ARHGEF6, ARHGEF7, ARPC2, ASAP1, ASAP2, ASAP3, BCAR1, BCAR3, CALR, CAPN1, CAPN2, CAV1, CBL, CD47, CEACAM1, CFL1, CORO1B, CRK, CRKL, CSK, CSRP1, CTTN, DEFA6, DNM2, DOCK1, ELMO1, ENAH, ENG, EZR, FBLIM1, FERMT1, FERMT2, FERMT3, FHL2, FLNA, FYN, GAB1, GIT1, GIT2, GRB2, GRB7, HAX1, HRAS, HSPA2, HSPB1, ILK, ILKAP, INPP5D, INPPL1, INSR, ITGA2, ITGA2B, ITGA3, ITGA5, ITGA6, ITGAV, ITGAX, ITGB1, ITGB1BP1, ITGB2, ITGB3, ITGB3BP, ITGB5, ITGB6, ITGB7, KCNH2, KEAP1, KTN1, LASP1, LAYN, LDB3, LIMK1, LIMS1, LIMS2, LPP, LPXN, LRP1, LYN, MAPK8, MAPK8IP3, MARCKS, MSN, MYOM1, NCK2, NEDD9, NEXN, NF2, NUDT16L1, OSTF1, PABPC1, PAK1, PALLD, PARVA, PARVB, PDPK1, PFN1, PIK3CA, PIP5K1C, PKD1, PLAUR, PLCG1, PLD1, PLEC, PPFIA1, PPM1F, PPP2CA, PRKACA, PRKCA, PRKCD, PRKCQ, PRKD1, PTEN, PTK2, PTK2B, PTPN1, PTPN11, PTPN12, PTPN2, PTPN6, PTPRA, PTPRF, PTPRH, PTPRO, PVR, PXN, RAC1, RACK1, RAPGEF1, RASA1, RAVER1, RDX, RHOA, RHOU, RNF5, ROCK1, SDC4, SDCBP, SH3KBP1, SHC1, SLC3A2, SLC9A1, SORBS1, SORBS2, SORBS3, SOS1, SRC, STAT3, SVIL, SYK, SYNM, TES, TESK1, TGFB1I1, THY1, TIAM1, TLN1, TNS1, TRIO, TRIP6, TRPM7, TSPAN1, TUBA1A, TUBA1B, TUBA4A, TUBA8, VASP, VAV1, VAV2, VAV3, VCL, VIM, ZYX

Column: pone.0210337.s016.xlsx-platelet_adhesome_generation-Unnamed_9; pone.0210337.s016.xlsx-platelet_adhesome_generation-Unnamed_13
Genes (152): ABI1, ABI2, ACTB, ACTN1, ADAM12, ADAM9, AKT1, AKT2, ARF1, ARHGAP25, ARHGAP32, ARHGAP35, ARHGAP5, ARHGEF6, ARHGEF7, ARPC2, ASAP1, ASAP2, BCAR1, CALR, CAPN1, CAPN2, CAV1, CD2AP, CD47, CFL1, CORO1B, CRK, CRKL, CSK, CSRP1, CTTN, DNM2, DOCK5, ELMO1, ENG, EZR, FBLIM1, FERMT1, FERMT2, FERMT3, FHL1, FLNA, FYN, GAB1, GIT1, GIT2, GRB2, HAX1, HRAS, HSPA2, ILK, ILKAP, INPP5D, INPPL1, INSR, ITGA2, ITGA2B, ITGA3, ITGA5, ITGA6, ITGAV, ITGAX, ITGB1, ITGB2, ITGB3, ITGB3BP, ITGB5, ITGB6, ITGB7, KALRN, KCNH2, KEAP1, KTN1, LASP1, LAYN, LIMK1, LIMS1, LIMS2, LPP, LRP1, LYN, MAPK1, MAPK8, MSN, NCK2, NECTIN2, NEXN, NF2, NUDT16L1, OSTF1, PABPC1, PAK1, PALLD, PARVA, PARVB, PDLIM5, PDPK1, PFN1, PIK3CA, PIP5K1C, PKD1, PLCG2, PLD1, PLEC, PPM1F, PPP2CA, PRKACA, PRKCA, PRKCD, PRKCQ, PRKD1, PTEN, PTK2, PTK2B, PTPN1, PTPN11, PTPN12, PTPN6, PTPRA, PTPRF, PTPRO, RAC1, RACK1, RASA1, RDX, RHOA, ROCK1, SDC4, SHC1, SLC3A2, SLC9A1, SRC, STAT3, SVIL, SYK, TGFB1I1, THY1, TLN1, TNS1, TRPM7, TSPAN2, TUBA1A, TUBA1B, TUBA4A, TUBA8, VASP, VAV1, VAV3, VCL, VIM, ZYX
